Paper: PMC12730964
Gene lists read by software from the paper's tables and supplementary files (Rummagene). Names were converted to human gene symbols, whatever the organism studied; row order is not kept.

Column: biomedicines-13-03043.nxml-Table_1-Loci
Genes (68): ADNP, ARID2, ATRX, BCL11B, BSCL2, CDK13, CHD2, CHD4, CHD7, CTCF, CUL3, DMD, DNMT1, DNMT3A, DOT1L, DYRK1A, EED, EZH2, FAM50A, FANCA, FMR1, H1-4, HNRNPK, HNRNPU, ID4, JARID2, KAT6A, KAT6B, KDM2B, KDM4B, KDM5C, KDM6B, KMT2A, KMT2B, KMT2C, KMT2D, KMT5B, MECP2, MED12, MLH1, MORC2, MSL2, NSD1, PHF6, PHIP, PQBP1, PTBP1, RAI1, RNASEH2B, RPS6KA3, SATB2, SETD1B, SETD2, SETD5, SIN3A, SMARCA2, SRCAP, SRSF1, TCF4, TET3, TRIP12, TWIST1, USP7, WRN, YARS2, YY1, ZEB2, ZNF699
